Paper: PMC8697473
Source: Rummagene, which extracts columns of genes from supplementary tables. Genes are given as human symbols even where the study used another organism, and not in the table's order.

Column: 12935_2021_Article_2413.nxml--Cells_subtypes
Caption: Currently, immune checkpoint inhibitors (ICIs), such as those targeting CTLA-**4**  Correlation between SMARCC1 and immune checkpoints expressionPPDL1PDL2CD80CD86FGL1LGALS3CD112CD115HVEMCEACAM1
Genes (22): PTGS2 VSIG4 CD79A CD68 HLA-DQB1 TBX21 CD3E STAT1 IL10 CD3D STAT5A STAT4 ITGAX NOS2 ITGAM QRSL1 CD8B STAT6 HLA-DPB1 MS4A4A HLA-DRA NRP1

Column: 12935_2021_Article_2413.nxml--immune_cells
Caption: Currently, immune checkpoint inhibitors (ICIs), such as those targeting CTLA-**4**  Correlation between SMARCC1 and immune checkpoints expressionPPDL1PDL2CD80CD86FGL1LGALS3CD112CD115HVEMCEACAM1
Genes (10): HAVCR2 BTLA CTLA4 CD28 TIGIT CD226 RHOD VSIR CD96 LAG3

Column: 12935_2021_Article_2413.nxml--Purity_1
Caption: Currently, immune checkpoint inhibitors (ICIs), such as those targeting CTLA-**4**  Correlation between SMARCC1 and immune checkpoints expressionPPDL1PDL2CD80CD86FGL1LGALS3CD112CD115HVEMCEACAM1
Genes (11): CSF1R CD86 LGALS3 TNFRSF14 CD80 NECTIN2 PDCD1LG2 OCA2 CD274 FGL1 CEACAM1
